Paper: PMC11380151 (part 2 of 2)
Source: Rummagene, which extracts columns of genes from supplementary tables. Genes are given as human symbols even where the study used another organism, and not in the table's order.

Column: JEM_20231143_TableS7.xlsx-Compute_overlays_Hallmark-Unnamed_1
Genes (584): KDM5B, CASK, MYCT1, PRDM5, FCGR2B, TESC, EVI2A, PDE3B, NINJ1, LSS, CNOT12, SMPDL3B, TMEM65, LARGE1, TBKBP1, BCL2L11, S1PR1, RAMP1, CLMB, PTPRF, MAML2, SNX33, DLG4, METRN, SUMO3, IER3IP1, C11orf24, TRIM72, NUDT8, NATD1, IFI44, FLT1, ITPRIPL2, LDB3, SPAG4, CYFIP1, CREB5, PTPRJ, CNTNAP1, RASL10B, LRRC63, GLRA3, TMEM121B, CYBB, DTX4, TTC3, ATXN1, NT5DC2, PSMG1, TFAP2C, KLHL30, HDIP1, TMEM184A, QPRT, NRP2, NAPSA, SMAD9, TMEM145, LRRK2, NDST1, NOL4L, TREML2, PRKCB, KLRC2, DLEC1, SEC11C, CACNB3, AIFM3, CCDC85C, CHST12, BMP1, RPS18, TRAF3IP3, C10orf71, KAZALD1, GALNT14, KCNN3, KLF9, THRA, LCN10, KLHL3, ALDH3B2, FBXO43, ST8SIA1, MS4A1, SLC16A3, LRRC8D, POF1B, SYCP2L, ACP6, TXN, RUNX1, RAB17, SLC2A9, JCHAIN, RGS9, IRF5, SCAMP5, COL4A4, WNT10B, MAFA, CMBL, LDLRAP1, PGM2L1, WIPF1, HAPLN3, SELENOW, APLN, FCRL5, MGAT4A, FUT7, VSIG10L, FAM174B, NRSN2, BMF, NUDT13, ENOSF1, SH3BGR, TTN, KLRK1, HMCN1, CRYBG2, DNAAF3, PLB1, PLXND1, PRNP, TMT1A, SCARB2, LMAN1, PHF7, MAN1C1, ENTPD6, ZDHHC22, GATM, VIPR1, VPREB1, H3C10, BCHE, ZMYND11, HAP1, SCRT1, RPH3AL, C12orf42, CTH, PLAC8, ALDH3B1, SPRY1, KCNK15, HUNK, TBC1D9, RGS1, LNP1, SAMSN1, RGMB, FAM241A, IQSEC2, TLCD5, PLPP7, LAMC3, GPR183, NRROS, CA13, VWA8, CCDC191, POFUT2, PTPRD, H2AC6, ASS1, ITM2C, ARHGAP44, RNASE6, DOK4, SERINC2, BANK1, TGFB3, MS4A4A, LRP11, MAGI1, DUSP3, PPIB, TNFRSF8, OSR2, ZNRF1, P4HTM, CEP128, DMTN, PPM1H, SERPINF1, KLRC3, SLC15A3, TOX2, PARVB, TACC2, FNIP2, DOK7, SEC16B, PDIA4, ZNF532, TP53I11, GPM6B, TXNRD3, AK4, RGS18, SLC27A5, PIM2, LPP, SELENON, PROB1, CERCAM, RAG1, TIGD4, CARD9, IL6ST, GLIPR1, BBS12, TLR6, BHLHE41, CNR2, NCF2, HIVEP3, LRG1, H2BC11, MS4A6A, C18orf54, ARID3A, PDGFA, TNFRSF1B, PKN3, SH2D2A, PARD3, CEP170B, H2BC5, VSIG10, DNMT3B, SLC16A14, ESAM, ICA1, EVI2B, PDLIM1, ZYX, CAPS2, JAKMIP2, CD8A, GPER1, BAG3, MYO1F, LAMP5, MLC1, SEC14L2, PCED1B, TIAM1, PKIG, CD300LF, H2AJ, TMEM198, PACSIN1, PTGR3, PHACTR3, GET1, AGAP3, PTMS, S100A6, ABHD17C, RIMS2, SLC1A3, PIGN, GPR18, F2RL3, PLOD1, RWDD2B, TNFRSF17, IGLL1, NUMBL, CD52, FKBP11, TRIM9, VPS37B, ARPP21, KLRC4, UBE2G2, GSN, ITGAM, C20orf203, SEMA3G, ZMYND8, NBPF1, SPRED1, SOCS6, ST3GAL1, MOV10L1, GIMAP1-GIMAP5, CALML6, NLRP1, INSM1, CD4, ADORA2A, DEPTOR, SCN1A, UMODL1, SLC19A1, SACS, FCMR, JAML, GPR65, VNN1, ACE, TLR2, PLAGL2, RIN1, TSHZ1, GSDME, ATP8B3, SRD5A3, GIMAP1, TMPRSS2, IRF2BP2, ABCA2, KCTD12, ALDOC, TMEM255A, IGLL5, P2RX7, PDE4D, TLR7, CAMSAP2, IKZF2, USP2, BHLHE40, LIMD1, TXLNB, RTN2, STAB1, ERN1, ADORA1, MGLL, RAG2, ENG, ANKRD65, ZNF74, PDIA2, MAP1A, PHOSPHO2, H1-2, ARRB1, HOXC6, CASP10, ATRNL1, SUOX, NRG4, H2BC12, KIAA1671, GPR63, GPNMB, MISP3, NOS3, ATP5PF, NME4, MACC1, SERPINH1, TMPRSS3, STOM, CTSB, SLC29A3, CDHR3, PEPD, S100A4, MYORG, SRGN, NANS, SLAMF1, IAH1, FABP6, MPEG1, MICALL2, INHBE, CYSLTR1, FKBP1A, HSPA13, CNR1, SEMA4D, NOCT, PRF1, SLC9A5, NFIB, FECH, TSPAN4, MRPL39, FHL3, FAM3B, TNFRSF13B, MYBPH, CTIF, TSKU, BATF, EYA4, GPR132, SUPT3H, CD48, GIMAP4, STEAP3, NLRP3, OXCT1, TBR1, ST6GALNAC3, NFIA, SPR, DNAJC12, IL27RA, PTGS1, DUSP16, CKAP4, SLA, CST3, KCNC3, CD151, ADGRD1, RDX, ARHGEF40, ATOSB, ATP8B2, IFNAR1, HSF4, CFAP263, FAM174A, SOCS2, ZDHHC9, RAB20, TOGARAM2, TMEM273, CD96, ITGB7, TCL1A, RASA3, CD63, DISP2, TLE1, CD248, FURIN, TAS1R1, SSR3, LY86, SCN3A, NOMO2, CARD14, TGFB1, PLD4, PSAP, ZSCAN31, UST, SLC66A3, KIAA1549, SRGAP3, TRPM4, DUSP19, IGSF10, RAB37, HYAL3, RAB26, MYO7A, CSRP2, RHOC, DOCK7, TMEM38A, UQCC5, PTPRU, NDUFV3, RRAGD, OR2C1, NTN1, ADA, PPM1L, SEMA3F, LY9, PLEK, MINDY4, FGFR4, DHRS2, ADGRE5, PC, FMC1, NIPSNAP3B, AVPI1, ZBTB38, HBEGF, PLCB2, PTTG1IP, MARVELD1, NOL4, CAPN11, SV2B, KIF3C, FUT1, ADAMTS18, LY96, GAS2L3, VWA5A, ZNF185, MYLK3, CLMN, SLC38A5, INPP4A, CHST15, CEMIP, REPS2, ZNF438, CD86, FAM89A, SPHK1, HID1, GNA15, NMB, ATP13A2, MCTP1, FYN, GCNT1, CYP2U1, CARD6, APMAP, TASL, TMX4, GPR146, GARNL3, FCGR2C, NEIL3, UNC13C, BATF3, MLLT11, PCDH12, NUCB2, ABCD2, LCN8, ESR1, GGT1, TYROBP, ROBO2, MXRA7, XK, ZNF322, IFNAR2, PYGB, CAPN5, MYCL, VIPR2, ACY3, CEL, LAMB4, TSC22D3, APOC2, BTBD3, BMPR2, ARHGAP31, PELI2, HSBP1L1, PRDM1, FLNB, SOD1, NLRP11, PCDH9, CAMKV, TLR4, GXYLT1, GAPT, NSMF, TP53INP2, TNS3, NIBAN2, ITSN1, KLRC4-KLRK1, HOXC11, PTGER4, STS, DCTD, BACH1, PTPN22, HS6ST1, CALCRL, IL10RB, TCN2, PTPRG, ELOVL6, HOMER3, SIL1, HMOX1, MED13L

Column: JEM_20231143_TableS8.xlsx-Log2FC_-0_5_P_0_05_peaks-Gene_Name; JEM_20231143_TableS8.xlsx-Log2FC_-0_5_P_0_05_peaks-Gene_Name_1
Genes (800): TRIM13, LIMA1, SIT1, GABRD, SIGIRR, KCNK13, AP3S1, TNS4, JCAD, B2M, PALM2AKAP2, TMEM115, PLEKHG1, MYO18A, ADGRE5, TBC1D31, ANTKMT, NFKBIA, PSAT1, KLHDC4, PTGER2, RCSD1, KAZALD1, VASH1, BSG, FAM163B, DNAJC15, IL21R, F13A1, MSL2, HLA-DPA1, HLA-DMA, MYO1F, ZFP14, TOP2B, ARL5C, RXRA, KLF6, GYPC, SDK2, ZNF831, MAOA, ANKRD33B, ZNF844, DDX3X, ZNRF1, FHOD1, MTCL2, PLCXD1, FADS2, PATZ1, MICALL1, RIOX1, ACSS1, JSRP1, LGR6, TMT1A, H2AC4, CSK, FMNL1, TMEM201, CNNM4, LRRFIP1, ZFP36L1, MEX3C, PPP1CC, CBY3, PRRT2, IFTAP, ZNF134, POU2AF1, PLXNB2, IER2, PAX5, RAG1, LMO2, UMODL1, CD300LF, PRDM1, POLR3H, LPIN1, ITGB2, CWF19L1, INO80C, PREX1, KLF13, PLPP6, TRIB1, HEY2, EXD2, SLC1A5, CD74, FAM91A1, PAG1, MOB3A, ARL11, SNN, C12orf75, RAG2, ADCY3, PTK2B, MVP, PTPN6, NRROS, APAF1, TLNRD1, CD48, LOXL4, AKNA, FGFR1, OTUD4, LCN8, XKR6, B4GALT2, BLNK, ANKRD53, SUN2, DNAAF2, KTI12, ZMIZ1, SLC43A3, LRFN2, NUP210, PPM1F, LAT2, CD72, HERC5, OSM, KIF11, FCMR, ID3, C14orf180, FAM222B, HEXIM1, H1-3, MACF1, CA2, LYL1, BEGAIN, SOX18, FRAT2, PLCG2, FTL, HOMER1, ADA, RGP1, SLX9, B3GNT2, DEF6, TGFB1, BLOC1S4, CPNE2, TPM4, BCR, UBE2J1, PPP1R18, ZC4H2, TAPT1, HS6ST1, FXYD5, FHIT, INTS1, CSNK1E, LCP2, TNFRSF1A, LARGE1, ICAM1, F2RL3, ENG, TNFRSF1B, SACK1D, MYO1G, NYX, INPP5A, SORL1, ACTG1, MAD1L1, PEMT, KRTAP4-9, SASH3, SORBS3, CALML4, PALD1, PJA2, SKOR1, SLC34A3, SPRING1, CNBP, ASS1, TOGARAM1, GYPA, SH2D3C, NTAQ1, FASN, MARCHF3, SOX4, MRTFA, HPDL, HYDIN, TMEM254, TKT, ZHX1, KCNG1, NPY, DOK3, PPP6R1, RCC1, DEPTOR, TGFBR2, CHST15, ARAP1, ATP2A3, SLC7A11, CRKL, UCP2, ADCY9, ADAM29, NR1D1, UQCC4, PRDX1, SAPCD2, VPREB1, UBASH3B, H3C12, PISD, DDIT4, EXOSC6, NRSN2, MCFD2, TBC1D10B, ITPK1, COCH, TSC22D3, PCGF6, PTP4A3, LCP1, MZB1, E2F2, HSH2D, HLA-DRB1, SLC15A4, ZNF20, NHSL1, ZNF572, SMAD7, LEMD3, ZNF429, CD33, PWWP2B, TBC1D7-LOC100130357, H3-3B, NEK6, PIM2, CMTM2, TMC6, CEMIP2, IGLL1, H4C13, KLHL21, GPER1, KCNQ5, RASA3, MAFA, WDFY4, VEGFA, SYK, PLK1, GDF11, OSBP2, NECTIN1, USP25, RPL28, PLEC, H1-5, IL16, NBL1, CD9, H4C9, HLA-DOA, RASGRP2, SCN1B, STT3B, PTMA, ZNF512B, NPM1, SLC7A5, ST8SIA2, SLC6A6, HLA-F, CBFA2T3, ZFP36L2, NDUFV2, PPP2R3B, FGF20, INF2, EIF3H, DNTT, TGOLN2, IGFBP2, TAF2, NAIF1, CASKIN1, EFHD2, DUSP2, OPRL1, ZNF439, TUBA8, GNA15, CPA6, BBS5, H2BC12, ELK3, LGALS3BP, APBB1IP, TEX44, NCF4, NLRC5, XBP1, PIF1, LRP8, TIFA, TTYH2, IRF2BP2, HLA-A, NXN, IL7, MAP7, MAPK8IP3, XIAP, CSF2RB, ADISSP, PTEN, CD58, KMT2D, MXD3, TPD52, IPO7, ADHFE1, KDM8, ST6GALNAC4, E2F3, MSN, ANKRD13C, PDZD8, BCOR, H2BC13, LHPP, CACNG5, LAIR1, ESAM, TET3, ZHX2, PPM1D, ADORA2A, FADD, HMGB1, CPAMD8, DUSP6, CIITA, CLCN4, DUSP1, MYBPC2, VGLL4, LILRA2, TSC22D2, PVRIG, MSH6, TMEM273, ZNF845, ZNF358, AGPAT2, H2AC11, HDAC7, PFKL, PLD6, UHRF1, INPP5E, TNFRSF21, GAS7, TCF3, DSCC1, HSPA1B, KAZN, ACAP1, PTPRCAP, GSDME, DENND3, LIMD1, DENND1C, CHD4, MEX3D, HPS4, VIM, CELF2, KCNAB2, SLC33A1, MBP, FANCF, SUPT4H1, ZNF606, MTSS1, RIPK1, H2AX, NCLN, XKR4, H2AC8, FBXL14, PRR7, FUT7, DTX1, ALOX5, SLCO4A1, ATG16L2, ISL2, PDE12, LRFN3, SEPTIN9, FAM43A, PRKCD, ITGA4, HLA-DQA1, HVCN1, ZMYND8, PPP1CA, VAT1L, GNAI2, RBMX, TRPM2, KLF2, TNF, RNF149, INPP5D, PPP1R37, ZNF510, PPP1R10, TENM4, ZNF860, DGKZ, PHLDB1, ZNF772, CCND3, GPR3, THEMIS2, SNX5, PLEKHO2, RAPGEF1, LGALS9, TICAM1, EOGT, ZNF148, JMY, ELF1, RGCC, GGA2, MYB, SLC38A5, DLGAP4, SHC3, H4C16, TMEM210, ZNF649, ADA2, SCML4, TRIM38, CARNS1, GLOD4, GLDC, UTP23, CD79B, PM20D2, ERGIC1, PPP1R15B, ASB13, TNRC6C, PLEKHH3, TYSND1, IRS2, FGF6, BCL2, ARHGAP25, FBXO43, S100Z, PHYH, IGLL5, GAPDH, HNRNPF, APOL3, SUSD2, CYTH4, CD24, KDM2A, SLC15A3, LPAR5, SLC29A1, RPL36, PRDM8, NUP62CL, GRK2, WDR76, CLEC2D, VPS37B, LTB4R, SH2B3, TMEM204, WASHC5, BIK, NRARP, EEA1, ATAD2, TBL1X, MIF, KCTD1, STING1, ZC3H12D, NAV2, SH2D4B, ZNF451, UNKL, SLC43A1, CMIP, ZNF100, CADPS, MDM2, VCPIP1, TUT7, CCDC69, IRF1, IQSEC1, ARHGAP4, UNC93B1, CHST11, TIGD5, FOXO1, PIK3AP1, ARHGEF7, LILRB1, ARRDC2, SPI1, DCLRE1A, PRR23E, IL1B, NRP2, SOCS2, PICK1, ATP6V1C1, MGAT2, C21orf58, ARHGAP9, EDEM1, TMEM129, ALKBH5, WASF2, LTA, CD82, CD22, GFOD1, SP4, FLT1, NLGN4X, AP3M2, SGSM3, CD40, PSD4, UBA7, MAP3K7CL, SETD1B, TSPAN14, LBX1, RPL29, P2RX5, CCM2, PDE4A, TASOR2, NRGN, RHPN1, MTUS2, ZNF608, SH3TC1, SKI, XKR8, ESR1, LAPTM5, SETD7, ANK1, TCL1A, CRELD2, UBXN11, JUNB, ZNF443, KCNK9, ZCCHC7, TNXB, NFKBIL1, ARHGEF1, CGAS, TEX35, WWC3, ZFP36, CWC27, DGKD, OAS2, RTL10, CCDC85B, HRK, VCX, ROCK1, TAFA1, GNG7, NFATC1, HECA, ETS1, TERT, BCAR3, RIPOR1, IGFBP4, ST3GAL1, HLA-DMB, P2RY8, PLXNC1, TAF1D, ZNF433, CYP2W1, MAPKAPK2, PARVG, TANK, TSPO, GPBP1, PDZD2, VAV1, NUDT19, CCR7, EIPR1, VDAC1, MAD2L1BP, ANP32B, TMSB4X, STK32B, RNF122, MCTP2, NIBAN3, SMIM10, H4C11, GMNN, HLA-DQB1, ADARB2, CARHSP1, MED30, ANKRD17, SQLE, CREBZF, MAP2K3, SCD, H1-2, PPP1R9B, TCL1B, SLBP, MCM6, CTH, TRIM8, PTPRE, KSR2, PERP, ACVR1C, ORAI1, TMEM268, SOX12, SHISAL2A, FGF23, KCNJ16, HLA-E, PARVB, HPSE, IL9R, SLC39A10, ARHGEF18, RHOB, PXDN, GRHPR, PLEKHG2, FGD2, MEF2D, FAM3D, ITPR3, LPAR2, PKIG, C8orf76, UBQLN2, BID, ARRDC5, TRIM47, ST8SIA5, ERG, STK38, NR3C1, IFNGR1, PIK3CG, HLA-DPB1, GLRX, TNFRSF14, SPRY4, BICD1, FMNL2, TAP2, FLNA, ANTXR2, ARHGAP45, ATF5, SYNE1, MYBPH, HCFC1, PKM, CMTM7, DOC2A, SLC35E3, DEPP1, TMEM65, DERL1, SHISA2, SPNS3, RRM2, H4C12, SPTBN1, ABHD17B, NFKBIE, DNAJB12, AHDC1, H2AC16, CHST7, UXS1, ARID5B, GP9, ARHGAP11A, OIP5, MYBL2, PHGDH, MCOLN3, GP5, EIF4EBP1, LYSMD2, EGFL7, EXOC7, RAC2, GPT2, KHDC1, NRBP2, WT1, HNRNPH1, BCAS4, STAT5A, ZNF671, STK11, VHL, KCNJ6, HAP1, KCNA6, CDK12, MYC, SLC1A4, BRD2, FAM78A, RASD1, KCNQ2, C20orf204, ZCCHC3, SPIB, ALS2CL, PHLPP1, WNK1, ANKRD13D, TENT4A, SDC1, SOCS1, SPN, CORO1A, LDLR, LDB1, MAP3K10, FDFT1, FGF5, PTPN7, PXK, N4BP3, ZNF217, CD99, AUTS2, PRKCE, GNA12, OGFOD3, RAB26, DYRK3, LYSMD4, TOR4A, PTH1R, RAPGEF3, ENPP7, AKIRIN2, RAB17, JADE2, AP2S1, BEND4

Column: JEM_20231143_TableS8.xlsx-Compute_overlaps_Hallmark-Unnamed_1
Genes (681): ISL2, ICAM1, PPP1R10, APBB1IP, UNC93B1, NCLN, KTI12, HLA-F, RASA3, CCM2, FMNL1, HLA-DPB1, PLCG2, TUBA8, SLC15A3, HLA-DPA1, CD24, TGFB1, VCPIP1, ADORA2A, TMT1A, IER2, CELF2, FAM78A, SLC6A6, ABHD17B, PCGF6, HRK, ADAM29, CRELD2, PDE4A, MYO18A, CMIP, LIMA1, ATG16L2, PREX1, TCL1B, KCNG1, CNBP, CD33, CMTM2, CALML4, FMNL2, MXD3, DENND1C, TCL1A, SAPCD2, TRIM47, ASB13, OAS2, DCLRE1A, NAIF1, DUSP6, ZNF572, DEF6, TKT, XBP1, DDIT4, INF2, TGFBR2, MYBL2, LPAR2, PFKL, EEA1, KDM2A, SLC1A4, MVP, GRHPR, FADS2, WDR76, EIF3H, ZNF772, DNTT, FCMR, LILRA2, LOXL4, CCND3, DOK3, N4BP3, PERP, NUP62CL, CHD4, DNAJB12, MCM6, TAF2, TERT, CD79B, GNG7, WWC3, FANCF, PPP1R37, XKR4, LAIR1, NLRC5, HAP1, VAV1, AKNA, SLC39A10, AHDC1, RPL28, FGF5, FUT7, PHLPP1, RAG1, TRIM8, PPM1F, TIFA, HLA-DQB1, OIP5, SOX4, BCAS4, HLA-A, ITGB2, SOX18, PALD1, ANTXR2, TOP2B, MZB1, SLBP, TSC22D3, CWF19L1, LAT2, HOMER1, CMTM7, TAP2, LTB4R, SH2D3C, ADISSP, PLEKHG1, NRSN2, CDK12, KCNAB2, ARHGEF7, ARAP1, CTH, LYSMD2, SLX9, ESAM, PARVB, CSNK1E, ANKRD13C, TMEM254, HVCN1, SCN1B, SPN, ANP32B, STAT5A, TMEM129, EXOC7, ARHGEF1, UBXN11, PTK2B, KLHL21, ELF1, TPM4, FGFR1, UNKL, RNF122, KCNQ5, AP3M2, SYK, GFOD1, GNAI2, GPER1, SLCO4A1, FADD, NFKBIA, ARRDC2, FUT1, SH2D4B, KAZALD1, RAPGEF1, VPS37B, PPP1R15B, GPBP1, ZCCHC3, CD74, RAB26, IGFBP4, CHST15, TNRC6C, JUNB, UBQLN2, UHRF1, ZFP36L1, B4GALT2, TBC1D10B, CREBZF, IL16, KLHDC4, E2F3, PIM2, OGFOD3, B3GNT2, IQSEC1, DDX3X, CHST7, CLCN4, VASH1, OSBP2, LCP1, TANK, ENG, CNNM4, ZNF831, NR1D1, PSAT1, MYBPC2, MAPK8IP3, ZNF20, FXYD5, CD22, LCP2, PLEC, SPI1, MEX3C, BIK, HLA-DRB1, TSC22D2, MIF, WASF2, MTUS2, ARHGAP25, FAM43A, JADE2, STING1, TOR4A, RCSD1, GNA12, EXD2, PPP1CC, TMSB4X, TRIB1, VDAC1, LPAR5, GNA15, IFNGR1, ANKRD33B, ACTG1, MACF1, VPREB1, ARL11, ZNF217, KCTD1, ADCY9, ALKBH5, TRIM38, F2RL3, LHPP, THEMIS2, ANTKMT, NFKBIE, HLA-DOA, SQLE, ZNF451, FAM163B, TMEM204, RGP1, ZC3H12D, CWC27, PLXNC1, ERG, BID, TAF1D, H2BC12, SMAD7, MBP, CORO1A, TRIM13, PHLDB1, LDLR, KIF11, DENND3, SCML4, ZNF134, PVRIG, RAG2, GPR3, PRR7, MYB, NUDT19, JMY, GYPC, SMIM10, EOGT, ZNF845, PKIG, INO80C, TNFRSF1B, FASN, MEX3D, ADARB2, ZHX1, NUP210, GLDC, CARHSP1, TMC6, MCFD2, SORBS3, MYO1G, DSCC1, ACAP1, ACSS1, SPNS3, GLRX, PRDM1, PTP4A3, TMEM201, VEGFA, E2F2, DNAJC15, PIF1, PLD6, SIGIRR, DGKZ, DLGAP4, CIITA, GP5, NRGN, BICD1, HNRNPH1, PKM, SH3TC1, PXK, RBMX, VHL, ITGA4, CD48, KMT2D, PTPN7, PPM1D, HCFC1, ZCCHC7, COCH, BSG, ATP6V1C1, IRF2BP2, AGPAT2, KCNJ16, CARNS1, FAM91A1, BEND4, TMEM65, SH2B3, SLC43A1, INPP5A, PLXNB2, SKOR1, MRTFA, NRROS, MED30, CD72, MAD2L1BP, SPRY4, NAV2, ZMIZ1, ZNF358, USP25, BCOR, KHDC1, KLF2, EXOSC6, LPIN1, SLC1A5, LMO2, PLK1, IL21R, PJA2, ATAD2, PTPRE, PRDX1, WDFY4, IFTAP, EDEM1, NRARP, SLC33A1, XIAP, GDF11, PWWP2B, POLR3H, PTPRCAP, SOX12, HERC5, HSH2D, SNN, SPTBN1, H2BC4, PTPN6, HLA-E, XKR8, NTAQ1, ZNF510, CD58, RAC2, BCR, GGA2, ASS1, F13A1, PAG1, KLF6, TSPAN14, INPP5E, ZMYND8, ZNF433, STK11, DUSP2, TAPT1, IGLL1, NXN, CSF2RB, PLCXD1, MYC, ZHX2, HECA, SCD, SGSM3, HPDL, ARHGAP9, PHYH, LRFN3, ZNF608, RCC1, LGALS3BP, VGLL4, INPP5D, ZFP36L2, RNF149, PRKCD, SLC38A5, RHPN1, TSPO, TNFRSF21, HPSE, RPL29, NIBAN3, UQCC4, SASH3, OPRL1, ZNF148, ATP2A3, RASD1, NFATC1, LGR6, MDM2, FHIT, SLC43A3, SUPT4H1, HEY2, CPNE2, UXS1, BCL2, PLEKHG2, RASGRP2, POU2AF1, PDZD8, FGD2, APOL3, SORL1, NHSL1, UTP23, RHOB, RAPGEF3, EGFL7, MGAT2, C12orf75, H1-2, ZNF671, BLNK, ERGIC1, SOCS1, CD40, CCR7, DUSP1, PPP1CA, UBASH3B, MSH6, AKIRIN2, PLEKHO2, ARHGAP4, IGFBP2, TRPM2, MSN, GMNN, FTL, SLC7A11, SP4, RAB17, DTX1, VIM, MAFA, JSRP1, ADCY3, NCF4, ADGRE5, GLOD4, LIMD1, FRAT2, ZNRF1, PISD, UBE2J1, TENM4, PEMT, SHC3, TASOR2, ST6GALNAC4, FAM3D, MAD1L1, IPO7, ESR1, EFHD2, MSL2, NEK6, HS6ST1, EIF4EBP1, ADA, NRP2, STT3B, ELK3, ZNF512B, AP3S1, KDM8, CBFA2T3, SDK2, TMEM115, LYSMD4, GP9, ETS1, CD300LF, DYRK3, PM20D2, TBL1X, INTS1, PDE12, CLEC2D, NR3C1, ARHGEF18, CSK, TCF3, MTCL2, APAF1, DNAAF2, HMGB1, PPP1R9B, AP2S1, GPT2, KLF13, PPP2R3B, B2M, LDB1, PARVG, LCN8, NPM1, OTUD4, CRKL, FOXO1, SETD7, FDFT1, SACK1D, H2AX, SLC7A5, PTEN, MEF2D, ORAI1, CD82, ZC4H2, H3-3B, STK38, HEXIM1, ARHGAP11A, TAFA1, DERL1, FHOD1, TET3, WNK1, IRF1, IRS2, TBC1D31, MTSS1, NBL1, MAPKAPK2, PATZ1, C21orf58, TPD52, FBXL14, MAP2K3, UCP2, ZNF844, UMODL1, VAT1L, SYNE1, SPIB, TYSND1, C8orf76, ZNF649, TGOLN2, S100Z, CHST11, MYO1F, BCAR3, PAX5, PPP6R1, ANKRD13D, DGKD, BLOC1S4, FBXO43, SLC35E3, ANK1, ATF5, CCDC85B, PICK1, PPP1R18, WT1, NDUFV2, CPA6, HNRNPF, TICAM1, ZFP36, PTMA, PIK3AP1, SNX5, MYBPH, FLNA, BRD2, SDC1, LGALS9, SLC29A1, PRKCE, LYL1, SUN2, PIK3CG, NRBP2, SPRING1, CYTH4, ZNF443, MICALL1, RPL36, ANKRD17, TTYH2, SOCS2, HLA-DQA1, LRRFIP1, CCDC69, HPS4, FAM222B, RIPK1, MCTP2, CYP2W1, PRDM8, PSD4, ZNF860, UBA7, ST3GAL1, CD9, PHGDH, ZNF439, SIT1, PRRT2, ID3, ROCK1, LILRB1, RRM2, GAPDH, MAP3K10, ZFP14, LEMD3, LAPTM5, P2RX5, MAP3K7CL, TNFRSF1A, SLC15A4, NLGN4X, SKI, LRP8, MOB3A, SETD1B, HDAC7, ZNF429, ITPR3, ARID5B, PLEKHH3, IL1B
